Paper: PMC5802534
Gene lists read by software from the paper's tables and supplementary files (Rummagene). Names were converted to human gene symbols, whatever the organism studied; row order is not kept.

Column: 41398_2017_Article_27.nxml--Abbreviation
Caption: in 60 first-onset drug-naive schizophrenia patients and 77 controls from Cologne. A total of 1**4**  Common function pathways for the differentially expressed proteins in Tables 1 and 2A2APAACTALBUALDOAAMBPANT3APOA1APOA2APOA4APOC1APOC3APODAPOEAPOHAPOMC4BPACERUCLUSCO4ACO9FCN3H4HEMOHPTIC1IGHG3ITIH2ITIH4KLKB1KNG1PARK7PGK1PNPHS10A6SAMPTBA4ATHRBTRFETTHYZA2G
Genes (28): ALDOA, AMBP, APOA1, APOA2, APOA4, APOC1, APOC3, APOD, APOE, APOH, APOM, AZGP1, C4BPA, ERVMER34-1, FCN3, ITIH2, ITIH4, KLKB1, KNG1, MRS2, PARK7, PGK1, S100A6, SERPINA3, SERPINF2, SLC25A6, THRB, XPNPEP1
